Source: Rummagene, which extracts columns of genes from supplementary tables. Genes are given as human symbols even where the study used another organism, and not in the table's order.

Genes (5): KIF20A KLF4 KRT6A LIFR RGS13
Column: fonc-11-665276.nxml--ID
Caption: factors (HR >1), whereas LIFR and RGS13 were prognostic protective factors (HR <1) ( **Table 2**)  Multivariate Cox regression analysis of the 5-gene signatureKIF20ALIFRRGS13KLF4KRT6A

Genes (9): ANLN CX3CR1 KIF14 KIF20A KLF4 KRT6A LIFR RGS13 SLC7A11
Column: Table_1.docx-0-Gene
Caption: to pick out 9 genes from the 94 candidates ( Figures 2B, C and **Table S1**)  Click here for additional data file

Paper: PMC8264429
